Source: Rummagene, which extracts columns of genes from supplementary tables. Genes are given as human symbols even where the study used another organism, and not in the table's order.

Genes (17): GPR52, CCR5, FPR2, HCRTR1, CCR6, OPRM1, C5AR1, CNR2, P2RY1, CNR1, CCR2, CXCR2, OPRK1, APLNR, SUCNR1, AGTR2, AGTR1
Column: NIHMS1881903-supplement-Table_S1.docx-0-Gene_a
Caption: **Supplemental Table S1**

Paper: PMC10129049
